Gene lists read by software from the paper's tables and supplementary files (Rummagene). Names were converted to human gene symbols, whatever the organism studied; row order is not kept.

Genes (17): SETMAR, SLX4, RBBP8, MRE11, RNF138, UBE2V2, BARD1, BRCA1, DNA2, EXD2, ATM, RAD50, NBN, RAD52, BLM, SMARCAD1, KAT5
Column: main.nxml--ENSEMBLE_ID; main.nxml--GENE
Caption: had a P value of less than .05: BARD1, BLM, RBBP8, DNA2, and RAD52 (**Table V**)  Summary statistics from the genes in the gene set GO_DNA_DOUBLE_STRAND_BREAK_PROCESSINGBARD1BLMRBBP8DNA2RAD52MRE11ANBNSLX4BRCA1EXD2SMARCAD1RAD50UBE2V2ATMKAT5RNF138SETMAR

Paper: PMC8489199
